Paper: PMC12213927
Source: Rummagene, which extracts columns of genes from supplementary tables. Genes are given as human symbols even where the study used another organism, and not in the table's order.

Column: 10565_2025_10061_MOESM1_ESM.docx-2-Antibodies
Genes (5): GPX4 SLC7A11 YTHDF1 YTHDF2 YTHDF3
